Source: Rummagene, which extracts columns of genes from supplementary tables. Genes are given as human symbols even where the study used another organism, and not in the table's order.

Genes (6): BIRC5 EDN1 AXL CCN1 KAT2B NF2
Column: 13046_2024_3036_MOESM2_ESM.docx-0-Gene

Paper: PMC11027350
